Paper: PMC13687784
Source: Rummagene, which extracts columns of genes from supplementary tables. Genes are given as human symbols even where the study used another organism, and not in the table's order.

Column: HBM-47-e70653-s001.xlsx-Sheet_S4-Sheet_S4_Results_of_PLS_weighted_Z_scores_for_PLS1_-_genes
Genes (1935): AAK1, AASDH, ABCA5, ABCA6, ABCA7, ABCA9, ABCB7, ABCB9, ABCC1, ABCC8, ABCD2, ABCG1, ABCG4, ABHD13, ABHD17A, ABHD17B, ABTB2, ABTB3, ACAN, ACSL6, ACTN4, ACVR1C, ADAM15, ADAM22, ADAM23, ADAM8, ADAM9, ADAMTS13, ADAMTS5, ADAMTSL1, ADCY3, ADCY8, ADCY9, ADD1, ADM, ADSS1, AFF1, AFTPH, AGL, AGO1, AGO3, AHI1, AIFM3, AK1, AKAP1, AKAP7, AKT1S1, ALDH1A3, ALG10B, ALG2, ALG6, ALKBH8, ALX3, AMD1, AMH, AMMECR1, AMT, ANAPC4, ANK1, ANKFY1, ANKH, ANKRA2, ANKRD13A, ANKRD16, ANKRD18B, ANKRD26, ANKRD29, ANKRD34C, ANKRD36B, ANKRD36C, ANKRD37, ANKRD49, ANKS1A, ANKS3, ANKS6, ANKZF1, ANO6, ANP32D, AOPEP, AP4E1, APIP, APOL2, AQR, AR, ARC, ARHGAP39, ARHGAP9, ARHGEF10L, ARHGEF11, ARHGEF18, ARHGEF33, ARID1B, ARID2, ARID3A, ARID3B, ARID4B, ARID5B, ARIH1, ARK2C, ARK2N, ARL13B, ARL4C, ARL5A, ARL5B, ARLN, ARMCX4, ARNT, ARSG, ASAH2, ASAH2B, ASB13, ASIC1, ASPNAT, ASPSCR1, ASTE1, ASTN2, ATAD1, ATAD2B, ATF6B, ATG16L1, ATG4A, ATOSA, ATP10D, ATP13A3, ATP2B2, ATP2B3, ATP4A, ATP5MJ, ATP6V0A2, ATP8B2, ATPAF2, ATXN7, ATXN7L1, ATXN7L2, AVEN, AZGP1, B3GALNT2, B3GNT9, B4GALT6, BAAT, BACE2, BACH2, BAK1, BAZ1B, BAZ2A, BBS7, BCAS4, BCDIN3D, BCL10, BCL11A, BCL3, BCO2, BEAN1, BEND6, BEND7, BHLHE22, BHLHE40, BHLHE41, BICRAL, BLTP1, BRAF, BRD10, BRF1, BRICD5, BRINP1, BRINP2, BRSK2, BRWD3, BSDC1, BTBD3, BTBD8, BTN2A1, BTN2A2, BUD13, C19orf25, C19orf44, C1RL, C1orf162, C20orf96, C2CD3, C2orf68, C3orf38, C4orf33, C5orf24, C6orf47, C7orf57, CA12, CAAP1, CABP1, CACNA1A, CACNA1C, CACNA2D2, CACNB4, CADM4, CADPS2, CALCOCO1, CAMK2G, CAMK2N2, CAMTA1, CAPN15, CAPN7, CARD9, CASP3, CASP8AP2, CBLB, CCAR1, CCDC126, CCDC136, CCDC138, CCDC146, CCDC152, CCDC174, CCDC177, CCDC181, CCDC184, CCDC186, CCDC39, CCDC57, CCDC61, CCDC78, CCDC88B, CCDC91, CCER2, CCL27, CCNB1IP1, CCNE1, CCNI, CCNI2, CCNL1, CCNO, CCR10, CCSER1, CCT6A, CD274, CDADC1, CDC42EP3, CDC42SE1, CDH7, CDHR3, CDIN1, CDK13, CDK14, CDK19, CDK8, CDKN1B, CDKN2AIP, CDR2L, CDS1, CDYL, CEACAM19, CEBPZ, CELF2, CEMIP, CENATAC, CEND1, CEP120, CEP135, CEP152, CEP162, CEP192, CEP44, CEP57, CEP85L, CEP95, CEP97, CERK, CFAP53, CFAP65, CFAP69, CGN, CHD1, CHD2, CHD9, CHGA, CHIC1, CHML, CHRD, CHRNA2, CHST12, CIT, CITED2, CIZ1, CKAP2, CKMT1B, CLASRP, CLCN2, CLCN4, CLEC16A, CLEC4M, CLGN, CLIP4, CLK3, CLMP, CLN6, CLVS2, CMKLR1, CMPK1, CMYA5, CNBP, CNFN, CNKSR2, CNNM1, CNNM3, CNOT1, CNOT6L, CNST, CNTLN, CNTNAP5, CNTRL, COG2, COIL, COL13A1, COL19A1, COL5A1, COL7A1, COQ3, CORO6, CORO7, CPAP, CPLX1, CPLX2, CPNE9, CPSF1, CRABP1, CREBRF, CREBZF, CRISPLD1, CRTAP, CRTC3, CRYGD, CRYGS, CS, CSDC2, CSTF2, CTIF, CTNNAL1, CTPS2, CTSC, CTSZ, CTTNBP2, CUX1, CWC22, CYB561D1, CYB5R4, CYP2U1, CYRIB, CYTH3, DACT2, DAXX, DAZAP1, DBF4, DBR1, DCAF1, DCAF16, DCAF8L2, DCBLD2, DCLK1, DCLRE1A, DCLRE1C, DCP1A, DCPS, DCUN1D2, DDX11, DDX19B, DDX23, DDX39A, DDX3X, DDX46, DDX5, DDX55, DDX59, DEFB131A, DEGS2, DENND1B, DENND4B, DENND4C, DENND5B, DENND6A, DEPDC1, DGCR8, DGLUCY, DHFR2, DHX35, DHX40, DIDO1, DIP2A, DIPK2A, DIPK2B, DIS3, DIS3L2, DLG5, DMKN, DNA2, DNAAF2, DNAAF5, DNAJC11, DNAJC25, DNAJC28, DNAJC4, DNAJC5G, DNASE1L2, DND1, DNMT3A, DOK3, DOP1B, DOT1L, DPH7, DPM3, DPT, DPY19L2, DSCAM, DSCAML1, DSCC1, DTWD2, DUS1L, DUSP1, DUSP8, DXO, DYNC2H1, DYNLL2, DYNLT5, DZANK1, ECM1, EDN3, EDNRA, EEF1AKMT2, EEF1D, EEF2K, EEPD1, EFNA5, EFR3A, EHD2, EHMT1, EID3, EIF2A, EIF2S3, EIF4E1B, EIF5A2, ELL, ELMOD1, ELMOD3, ELOVL4, ELOVL7, EMB, EMCN, EMILIN3, EML5, EMSY, EMX1, ENKD1, ENTPD4, EOGT, EPB41, EPB41L1, EPC1, EPHB2, EPM2AIP1, EPN3, ERCC4, ERICH5, ERMP1, ERO1B, ERP44, ESCO1, ESM1, ESRRA, ESRRG, ETV6, EWSR1, EXOG, EXTL2, EYA3, EYA4, EZH2, FAABTP, FAAH2, FAIM, FAM110A, FAM120C, FAM131B, FAM135A, FAM135B, FAM13B, FAM167B, FAM193B, FAM20A, FAM216A, FAM217B, FAM219A, FAM222B, FAM43A, FAM43B, FAM76B, FAM78B, FANCC, FANCI, FASTKD1, FBLIM1, FBLN7, FBN1, FBXL22, FBXL4, FBXL6, FBXO32, FBXO9, FCHO2, FEN1, FGF13, FGF14, FGF18, FGF7, FGF9, FHIP2B, FIZ1, FKBP5, FKBP7, FLRT3, FLT1, FLT3, FLT4, FLYWCH2, FMN2, FNBP4, FNDC5, FOXN3, FOXP2, FRAT1, FRAT2, FRMD4A, FRMD5, FSBP, FSTL1, FTSJ3, FZD6, GABPA, GABRB2, GAD2, GADD45B, GALE, GALNT3, GALR1, GAPVD1, GARIN5A, GART, GAS2, GAS6, GDAP2, GEMIN5, GFM1, GFRA2, GGA2, GGT1, GHDC, GIGYF1, GIGYF2, GIN1, GIT2, GJC1, GK, GK3, GLA, GLCCI1, GLIS1, GLS2, GMNN, GMPR, GNAS, GNB3, GNG7, GNPAT, GNRH1, GOLGA4, GOLGA6L10, GOLGA8A, GON7, GPAT3, GPATCH2L, GPATCH8, GPCPD1, GPHN, GPLD1, GPR108, GPR119, GPR135, GPR137C, GPR146, GPR158, GPR161, GPR180, GPR19, GPR61, GPR85, GRAMD1B, GRIN2A, GRM4, GSAP, GSDMB, GSE1, GSTK1, GSTT1, GTF3C2, GTF3C3, GUCA2B, GUCD1, H1-0, H1-1, H1-2, H1-3, H1-4, H3C1, H4C1, H4C16, HAPLN4, HAPSTR1, HAT1, HAUS1, HAUS4, HAUS8, HBP1, HCN1, HCN2, HDAC4, HDHD2, HEATR1, HEATR3, HECW1, HELLS, HELQ, HERC3, HERPUD1, HIVEP3, HLA-DPB1, HLTF, HMBS, HMCES, HMGXB3, HNRNPA1L2, HNRNPR, HOMER3, HPS1, HPS5, HR, HRC, HS3ST1, HS6ST2, HSBP1L1, HSD11B1, HSD11B2, HSD17B11, HSF4, HSPA4L, HSPB2, HSPB6, HSPB9, HSPBAP1, HTR1F, HUNK, HYDIN, HYLS1, ICA1, IDE, IDS, IER2, IFFO1, IFNAR2, IFNLR1, IFRD2, IGDCC3, IGF1R, IGFALS, IGFBP2, IGFBPL1, IGLL1, IKBKB, IL17RA, IL17RE, IL1RAP, IL6R, IL7R, IMPA1, INA, INHBA, INO80, INPP5A, INPP5F, INSIG2, INSM2, INSR, INSYN1, INTS8, INTS9, IP6K2, IQSEC3, IQUB, IRAK1BP1, IRF3, IRS1, ISCA1, ISY1, ITFG2, ITGA11, ITGB1, ITGB3BP, ITM2A, ITPK1, ITPKC, ITPRIPL1, JADE1, JAK1, JAK2, JAKMIP2, JAM2, JARID2, JDP2, JMJD1C, JMJD6, JMY, KALRN, KANSL1, KANSL2, KAT6B, KBTBD12, KBTBD2, KBTBD3, KCNA1, KCNA2, KCNA3, KCNAB3, KCNC1, KCNC3, KCNC4, KCND3, KCNH4, KCNH6, KCNK10, KCNK12, KCNN4, KCNT1, KCNV2, KCTD3, KCTD9, KDF1, KDM4C, KDM7A, KHDC4, KIAA0586, KIAA1217, KIAA1614, KIAA2013, KIDINS220, KIF15, KIF23, KIF27, KIF2C, KIF4B, KIF5A, KIF5B, KIN, KIZ, KLF12, KLF13, KLF9, KLHDC1, KLHL11, KLHL15, KLHL20, KLHL24, KLHL28, KLHL36, KMT2D, KMT2E, KMT5B, KNDC1, KNG1, KPNA5, KRABD3, KREMEN1, KRI1, KRIT1, KRT8, KRTAP5-2, KRTAP9-4, KRTCAP3, KSR2, KTN1, KYAT1, L2HGDH, LAG3, LAMA3, LAMA4, LAMC1, LARP4, LARP7, LAT, LATS1, LCA5, LCE2A, LDB1, LEAP2, LEMD2, LEMD3, LEO1, LEPROTL1, LGI2, LGR6, LIAS, LIN28B, LIN52, LIN7A, LIN9, LMBR1, LMLN, LMO2, LNPEP, LNX2, LOC728743, LONRF3, LOXL2, LPCAT4, LPIN2, LRCH1, LRPAP1, LRR1, LRRC17, LRRC34, LRRC38, LRRC4, LRRC45, LRRC49, LRRC55, LRRC8C, LRRFIP1, LRRK2, LTB, LURAP1L, LY6G5B, LYPD5, LYPLA1, LYSMD4, MAB21L4, MACO1, MADCAM1, MAML1, MAML3, MAN2A2, MAP1LC3B, MAP1LC3B2, MAP2K3, MAP2K6, MAP2K7, MAP3K13, MAP3K14, MAP3K21, MAP3K3, MAP3K6, MAP3K9, MAP4K2, MAP9, MAPKBP1, MARK3, MASP2, MAST4, MAX, MBD2, MBLAC1, MBNL2, MBP, MC1R, MCF2, MCF2L, MCF2L2, MCM3, MCM7, MCM8, MCPH1, MCTS1, MCU, MDC1, MECP2, MED11, MED12, MED23, MEF2A, MEIKIN, METAP2, METTL15, METTL17, METTL18, METTL24, METTL25B, METTL2A, MFHAS1, MFSD2A, MGA, MGARP, MGST2, MIB2, MICA, MICB, MICU3, MID2, MIER1, MIMS2, MINDY2, MINDY3, MIS18A, MIS18BP1, MIX23, MKLN1, MKNK2, MLLT10, MLLT6, MLPH, MLXIP, MMP15, MNS1, MOGAT1, MOGAT2, MOK, MON2, MPC1, MPHOSPH10, MPHOSPH9, MPP1, MPZL3, MRGBP, MRGPRF, MRNIP, MROH6, MROH8, MRPL34, MRPL35, MRPL48, MRPL50, MRPS31, MRPS5, MRRF, MRS2, MSANTD2, MSRB3, MTAP, MTBP, MTCL1, MTCL3, MTDH, MTERF2, MTF1, MTFP1, MTFR1, MTG1, MTHFD2L, MTPAP, MTR, MTRF1, MTUS2, MUTYH, MVB12A, MX1, MXD1, MXD4, MXI1, MYC, MYH7B, MYL12A, MYLK2, MYNN, MYO15A, MYO19, MZF1, N4BP1, N4BP2, N4BP2L2, NAA16, NAA50, NAAA, NAALAD2, NAGPA, NARS1, NAT9, NAXD, NBPF1, NBPF10, NBPF11, NBPF3, NCAPD2, NCOA3, NDRG3, NDUFAF2, NDUFAF7, NDUFS1, NEB, NECAB3, NEGR1, NEIL1, NEK1, NEK8, NELFA, NEURL2, NEXN, NFATC2IP, NFATC3, NFIC, NFIX, NFKB1, NFKBIA, NFKBIZ, NFXL1, NFYC, NGLY1, NHLRC2, NIPA1, NIPAL2, NKX1-2, NKX3-1, NKX6-3, NMD3, NME5, NOB1, NOM1, NONO, NOP2, NOP53, NOXO1, NPAT, NPIPA8, NPIPB11, NPR2, NR1D1, NR1D2, NR1H2, NR2C1, NR3C1, NR3C2, NREP, NRG1, NRG2, NRIP2, NSMAF, NSUN5, NT5M, NTNG1, NUB1, NUDT8, NUP107, NUP160, NUP188, NUP205, NUP210, NUP35, NUP54, NXF1, NXPE3, NXPH3, ODF2, ODF2L, OGDHL, OGFOD2, OPRL1, OR2AK2, OR2L3, OR2L8, ORAI2, ORAI3, OSBP2, OSBPL2, OSBPL5, OSBPL6, OSBPL9, OSGEPL1, OVGP1, OXNAD1, P2RX6, P3H1, P3H3, PACSIN2, PACSIN3, PAG1, PAIP1, PALB2, PALS1, PAN2, PANK1, PARD6B, PARP3, PASK, PATE2, PATJ, PATL1, PAWR, PAXBP1, PAXIP1, PBRM1, PCBP2, PCDH11X, PCDH11Y, PCDHB11, PCDHB12, PCDHB13, PCDHB14, PCDHGA3, PCDHGA7, PCDHGB2, PCDHGB4, PCDHGB7, PCGF1, PCMTD1, PCNA, PCNT, PCNX2, PCP4, PCP4L1, PCTP, PDAP1, PDCD11, PDCD7, PDE10A, PDE4A, PDIA5, PDP1, PDPN, PDPR, PDSS1, PDZD8, PECR, PEG3, PELI3, PENK, PER1, PEX6, PFDN1, PGGT1B, PHACTR2, PHAX, PHC2, PHF3, PHF6, PHF8, PHKA2, PHTF1, PHYH, PI4K2A, PIAS2, PIBF1, PIDD1, PIF1, PIGC, PIGL, PIK3CA, PIK3CB, PILRA, PIM1, PIM3, PINX1, PIP5KL1, PJVK, PKD1, PKD2, PKD2L2, PKN2, PKNOX2, PLA2R1, PLAGL1, PLAGL2, PLAT, PLAU, PLAUR, PLCB4, PLCD4, PLCXD1, PLEKHA6, PLEKHA8, PLEKHH3, PLEKHM2, PLK5, PLOD2, PLPP7, PLXDC1, PLXNA4, PMAIP1, PNISR, PNPO, POGK, POGLUT2, POLG2, POLR1D, POMC, POMT1, POPDC2, POU2F2, POU3F2, POU3F3, POU3F4, POU6F1, POU6F2, PPARD, PPARGC1A, PPARGC1B, PPFIA1, PPFIA4, PPIG, PPIL2, PPIL3, PPIP5K1, PPL, PPM1B, PPP1CC, PPP1R15B, PPP1R16B, PPP1R35, PPP1R3D, PPP2R2B, PPP2R2D, PPP2R5D, PPP3CC, PPP4R3A, PPT2, PPWD1, PRC1, PRDM11, PRDM2, PRDM5, PRH2, PRICKLE1, PRIM1, PRKAA1, PRKAR2A, PRKCA, PRKCB, PRMT7, PRMT9, PRORP, PRP4K, PRR16, PRR22, PRRT3, PRSS56, PSMD6, PSMG2, PTCHD4, PTGR3, PTH1R, PTPDC1, PTPN12, PTPN2, PTPN4, PTPRCAP, PTPRD, PTPRE, PTPRT, PTTG2, PTX3, PUDP, PURA, PURB, PVALB, PVR, PWWP2A, PXDN, PYROXD1, QRFPR, QSER1, RAB11B, RAB11FIP2, RAB11FIP3, RAB24, RAB30, RAB37, RAB40A, RAB40AL, RABEP2, RACGAP1, RAD52, RAD54B, RAD54L2, RADIL, RAI1, RALB, RALGAPA1, RALGAPA2, RALGAPB, RALGPS1, RAMP3, RANBP17, RAPGEF6, RARG, RASA3, RASD2, RASGRF1, RASSF4, RBAK, RBBP4, RBFOX3, RBKS, RBM14, RBM15, RBM33, RBM39, RBM41, RBM48, RBM7, RBMS1, RCC1L, RCC2, RCL1, RCN3, RCOR3, RDH5, REEP2, REEP6, REL, RELL2, RELT, REPIN1, RERG, RERGL, RESF1, RET, RFPL2, RFX5, RFX7, RGL2, RGPD3, RGPD4, RGS2, RGS6, RGS7, RHBDL3, RHOBTB1, RHOBTB2, RICTOR, RIF1, RING1, RMC1, RMI1, RMND5A, RNF113A, RNF144A, RNF157, RNF168, RNF180, RNF212, RNLS, RNPC3, ROCK1, ROCK2, RORA, RORB, RP9, RPAP2, RPE, RPF1, RPGR, RPIA, RPP38, RPRD2, RPS6KA3, RPSA, RRAD, RRM2B, RSAD1, RSAD2, RSBN1L, RSKR, RSPO2, RSRC1, RTEL1, RUNDC3B, RUNX2, RWDD1, RWDD2B, SANBR, SAR1B, SARM1, SAV1, SCAF11, SCARF2, SCLT1, SCN1A, SCN1B, SCN4B, SCRT1, SCX, SDR16C5, SEC14L1, SEC24B, SEC31A, SEC31B, SEC62, SECISBP2, SEL1L3, SEMA3E, SEMA4C, SEMA6D, SEMA7A, SENP1, SENP7, SEPHS1, SEPTIN12, SEPTIN6, SERAC1, SERPINB9, SERTAD4, SETBP1, SETD2, SETD6, SETD7, SETDB1, SF3B1, SFI1, SGIP1, SGO2, SH3BP1, SHD, SHMT1, SIAH2, SIKE1, SIRAL2, SIRT1, SIRT4, SIRT7, SKA2, SKIDA1, SLC12A6, SLC12A8, SLC15A4, SLC16A6, SLC16A7, SLC17A6, SLC19A2, SLC20A2, SLC22A23, SLC24A2, SLC25A12, SLC25A17, SLC25A19, SLC25A27, SLC25A34, SLC25A36, SLC25A37, SLC2A11, SLC2A6, SLC2A8, SLC33A1, SLC35A4, SLC35B4, SLC35C1, SLC35F3, SLC35G5, SLC36A1, SLC38A1, SLC38A11, SLC38A2, SLC38A3, SLC38A5, SLC38A9, SLC39A13, SLC39A14, SLC39A7, SLC39A8, SLC44A5, SLC45A1, SLC46A3, SLC47A1, SLC4A8, SLC4A9, SLC5A4, SLC5A6, SLC67A2, SLC6A15, SLC6A6, SLC8A1, SLC9A1, SLC9A5, SLCO4A1, SLFN5, SLITRK3, SLMAP, SMAD5, SMARCA4, SMARCC1, SMARCD2, SMC2, SMCHD1, SMCO4, SMG9, SMIM3, SMOC2, SMYD4, SNCAIP, SNRNP35, SNRNP40, SNTG1, SOAT1, SOCS5, SOHLH1, SORBS1, SORBS3, SOX12, SP9, SPACA6, SPAG4, SPART, SPECC1, SPECC1L, SPHK1, SPINK8, SPNS2, SPOCD1, SPOCK2, SPRTN, SPTB, SPTBN4, SPTBN5, SPTSSB, SRA1, SRFBP1, SRPK1, SRRM3, SRSF1, SRSF11, SRSF8, SSH3, ST3GAL5, ST3GAL6, ST6GALNAC1, ST7L, ST8SIA1, STAC2, STAG1, STAM, STAM2, STAMBPL1, STARD10, STARD5, STARD9, STAT5B, STH, STIM2, STK26, STON1, STOX2, STPG1, STRADA, STRBP, STRN, STS, STX1B, STX8, STXBP5L, SUGP2, SUN1, SUPT20H, SUPV3L1, SUZ12, SV2C, SYCP2, SYNE4, SYT12, SYT15, SYT2, SYT6, SZT2, TADA2B, TAF11, TAF1L, TAF3, TAF4B, TAF5L, TANC1, TANGO2, TANK, TAP1, TARDBP, TAS2R10, TAS2R13, TAS2R14, TAS2R19, TAS2R30, TAS2R31, TAS2R4, TAS2R43, TAS2R45, TAS2R5, TAS2R50, TBC1D1, TBC1D16, TBC1D2B, TBC1D30, TBC1D31, TBC1D4, TBC1D8, TBCE, TBCEL, TBL1X, TBL1Y, TBR1, TC2N, TCAIM, TCERG1, TCF7L2, TCHP, TCTN2, TDP2, TDRD1, TDRD3, TDRD6, TECTA, TENM2, TENM4, TEPSIN, TET1, TFAM, TFB1M, TFB2M, TFDP1, TGFBR1, TGM1, THADA, THAP10, THEM4, THG1L, THOC2, THSD4, THSD7A, TIA1, TIAL1, TIAM1, TIAM2, TIFA, TIGD3, TIMM23B, TLCD3B, TLE2, TMCC1, TMCC2, TMEM127, TMEM132E, TMEM145, TMEM14C, TMEM223, TMEM229B, TMEM237, TMEM255B, TMEM265, TMEM38A, TMEM39A, TMEM41B, TMEM81, TMEM86B, TMF1, TMSB15A, TMTC4, TNF, TNFAIP8, TNFRSF25, TNIP1, TNNC2, TNRC6A, TP53AIP1, TPCN1, TPP2, TPR, TPRKB, TPSG1, TPTE, TRAK2, TRANK1, TRERF1, TRIM13, TRIM26, TRIM33, TRIM4, TRIM44, TRIM52, TRIM67, TRIM7, TRIO, TRIP11, TRIP4, TRMO, TRMT11, TRMT13, TRMT2B, TRMT61B, TRMT9B, TRNP1, TRPC3, TRPM3, TRPM7, TRPT1, TRRAP, TSC22D1, TSEN2, TSEN54, TSHZ1, TSHZ3, TSLIG1, TSPAN1, TSPAN9, TSTD2, TTBK2, TTC14, TTC17, TTC21B, TTC39A, TTC39B, TTC39C, TTLL5, TUBD1, TUBE1, TUBGCP3, TUG1, TWNK, TXLNG, TYW1B, UBAP1, UBAP1L, UBE2D1, UBE2G1, UBE2O, UBE2QL1, UBL3, UCP3, UIMC1, ULK3, UNC13C, UNKL, UPF2, UPF3A, UPP1, URM1, USF2, USP13, USP15, USP16, USP28, USP3, USP36, USP45, USP47, USP49, USP53, USP6NL, UST, UTP15, UTP23, UTRN, UVRAG, VAMP1, VASH2, VAV3, VCF2, VCX, VCX2, VIPR2, VN1R1, VPS13C, VPS36, VPS54, VSIG10, VWA8, VWC2, VWDE, WAPL, WASHC1, WASHC2A, WASHC2C, WASHC4, WDPCP, WDR19, WDR33, WDR55, WDR70, WDR73, WDR75, WDR90, WDR91, WDR97, WFIKKN1, WIPI1, WNT3, WWP2, XIRP1, XKR6, XKR8, XPO4, XRN2, XYLT2, YARS1, YBEY, YJU2B, YPEL4, YTHDC1, ZBED1, ZBED5, ZBED6, ZBTB1, ZBTB16, ZBTB21, ZBTB34, ZBTB38, ZBTB40, ZBTB43, ZBTB47, ZBTB7A, ZC3H10, ZC3H6, ZCCHC10, ZCCHC7, ZCCHC8, ZCCHC9, ZDHHC13, ZDHHC18, ZDHHC2, ZFAND4, ZFP14, ZFP37, ZFP82, ZFY, ZFYVE19, ZFYVE28, ZFYVE9, ZGRF1, ZIM2, ZKSCAN3, ZKSCAN4, ZKSCAN8, ZMAT4, ZMYM2, ZMYM4, ZMYM5, ZMYM6, ZNF10, ZNF132, ZNF136, ZNF141, ZNF146, ZNF165, ZNF17, ZNF180, ZNF182, ZNF195, ZNF213, ZNF224, ZNF230, ZNF232, ZNF234, ZNF250, ZNF251, ZNF268, ZNF273, ZNF280D, ZNF283, ZNF284, ZNF287, ZNF292, ZNF317, ZNF333, ZNF334, ZNF33A, ZNF34, ZNF354B, ZNF354C, ZNF362, ZNF383, ZNF385A, ZNF385B, ZNF394, ZNF395, ZNF396, ZNF398, ZNF407, ZNF41, ZNF415, ZNF417, ZNF44, ZNF445, ZNF446, ZNF470, ZNF487, ZNF490, ZNF491, ZNF496, ZNF500, ZNF502, ZNF507, ZNF510, ZNF518A, ZNF519, ZNF547, ZNF555, ZNF557, ZNF565, ZNF586, ZNF595, ZNF598, ZNF615, ZNF620, ZNF630, ZNF638, ZNF641, ZNF652, ZNF653, ZNF654, ZNF660, ZNF662, ZNF669, ZNF670, ZNF684, ZNF692, ZNF711, ZNF714, ZNF717, ZNF718, ZNF740, ZNF75A, ZNF773, ZNF774, ZNF780B, ZNF782, ZNF785, ZNF8, ZNF800, ZNF805, ZNF81, ZNF92, ZNFX1, ZNG1A, ZNG1E, ZSCAN23, ZSCAN9, ZSWIM4, ZSWIM5, ZYX, ZZEF1
